Paper: PMC12002227
Gene lists read by software from the paper's tables and supplementary files (Rummagene). Names were converted to human gene symbols, whatever the organism studied; row order is not kept.

Column: pnas.2420343122.sapp.pdf-23-ANKRD11
Genes (17): ACTB, CHD4, CHD7, CLUH, CTNNB1, FLT4, GATA4, KDM5B, KLF2, MYH6, NODAL, NOTCH1, PTEN, RIT1, SMAD2, TBX18, ZEB2

Column: pnas.2420343122.sapp.pdf-23-NCKLXU2CH_L5UH_MNYSH6D1GATAG4ATA4
Genes (14): ACTB, CHD7, CLUH, CTNNB1, FLT4, GATA4, KDM5B, KLF2, MYH6, NODAL, RIT1, SMAD2, TBX18, ZEB2

Column: pnas.2420343122.sapp.pdf-23-Unnamed_3
Genes (17): ACTB, ANKRD11, CHD7, CLUH, CTNNB1, DDX3X, KDM5B, KMT2D, NAA15, NOTCH1, NSD1, POGZ, PTEN, PTPN11, RIT1, SMAD2, ZEB2

Column: pnas.2420343122.sapp.pdf-41-Gene_1
Genes (13): ARID1B, CABIN1, CACNA1A, CHD4, CHD6, CHD7, EHMT1, EP300, GATA6, KMT2D, LZTR1, MYH6, NOTCH1

Column: pnas.2420343122.sapp.pdf-61-Gene
Genes (30): ACTB, ANKRD11, CACNA1A, CDK13, CHD7, CTNNB1, FLT4, GATA4, GATA6, JAG1, KDM5B, KLF2, KMT2D, LZTR1, MYH6, MYRF, NAA15, NODAL, NOTCH1, NSD1, POGZ, PTPN11, RAF1, RBFOX2, RIT1, SMAD2, SMARCC1, SOS1, TBX5, ZEB2

Column: pnas.2420343122.sapp.pdf-62-Gene
Genes (30): AHNAK, BRAF, CHD4, CLUH, CUL3, DDX3X, EP300, FOXC2, GANAB, HDAC7, ITSN2, KDR, KRT13, LHX2, NGFR, NKX2-5, NR6A1, PCBP3, PPL, PPP1R12A, PTEN, RABGAP1L, RPL5, SMAD6, SVEP1, TBX1, TBX18, TSC1, U2SURP, ZIC3

Column: pnas.2420343122.sd01.xlsx-DS1_Panel_Genes-Unnamed_1
Genes (247): ACTB, ADNP, AHNAK, ANKRD11, APBB1, ARID1A, ARID1B, ARID2, ARID4A, ARID4B, ASH1L, ASXL1, ATRX, ATXN7L3, BAG6, BAP1, BAZ1B, BAZ2A, BCOR, BPTF, BRAF, BRD1, BRD3, BRD4, BRD9, BRMS1L, BRPF3, CABIN1, CACNA1A, CAD, CARM1, CDK13, CHD1, CHD2, CHD3, CHD4, CHD6, CHD7, CHD8, CIROZ, CLUH, CREBBP, CSTF3, CTBP1, CTCF, CTNNB1, CTR9, CUL3, CUL4B, CXXC1, DAPK3, DDB1, DDX3X, DNMT1, DNMT3A, DOT1L, DYRK1A, EGFL7, EHMT1, EHMT2, ELP3, EP300, EP400, EPC1, EXTL3, EYA3, EZH2, FBN1, FLT4, FOXC2, GANAB, GATA4, GATA6, GDF1, GJA1, HCFC1, HDAC1, HDAC2, HDAC3, HDAC5, HDAC7, HDAC9, HIRA, HLTF, HRNR, HUWE1, ITSN2, JAG1, JARID2, JMJD1C, JMJD6, KANSL1, KAT2A, KAT2B, KAT5, KAT6A, KAT6B, KAT7, KDM1A, KDM2A, KDM3A, KDM3B, KDM4A, KDM4B, KDM5A, KDM5B, KDM5C, KDM6A, KDM6B, KDR, KLF2, KLF4, KMT2A, KMT2C, KMT2D, KMT2E, KMT5B, KRT13, LHX2, LOXL2, LRP1, LZTR1, MAP3K12, MBD3, MCRS1, MECP2, MED24, MINK1, MTA1, MTA2, MTF2, MYC, MYH6, MYH7, MYO7B, MYRF, NAA15, NCOA1, NCOA2, NCOA3, NCOR1, NGFR, NKX2-5, NODAL, NOTCH1, NOTCH2, NR6A1, NSD1, NSD2, NSD3, OGT, PACS1, PBRM1, PCBP3, PER1, PHF2, PHF20, PHF21A, POGZ, PPL, PPP1R12A, PPP5C, PRDM2, PRDM6, PRKAA2, PRMT1, PRMT5, PSME4, PTEN, PTPN11, RABGAP1L, RAF1, RBBP4, RBFOX2, RBM14, RERE, RIT1, RNF20, RNF40, RPL5, RTF1, RUVBL2, SALL1, SAP130, SCMH1, SCN10A, SETD2, SETD3, SETD5, SETDB1, SFPQ, SHOC2, SIN3A, SIN3B, SKP1, SMAD2, SMAD4, SMAD6, SMARCA1, SMARCA2, SMARCA4, SMARCA5, SMARCB1, SMARCC1, SMARCC2, SMARCD1, SMARCD3, SMC3, SNX1, SOS1, SOS2, SRCAP, SSRP1, SUPT5H, SUPT6H, SV2A, SVEP1, TAB2, TBX1, TBX18, TBX5, TET3, TLK2, TP53, TP63, TRIM37, TRRAP, TSC1, U2SURP, UBE2B, UBN1, UBR2, UBTF, UHRF2, UMODL1, UNCX, USP15, USP16, USP7, UTY, WAC, WDR26, WDR5, YEATS2, ZEB2, ZIC3, ZMYND11

Column: pnas.2420343122.sd02.xlsx-DS2_MIPseq_Probes-Unnamed_2; pnas.2420343122.sd03.xlsx-DS4_Panel_Mutations-Unnamed_13; pnas.2420343122.sd03.xlsx-DS6_MetaAnalysis-Unnamed_1; pnas.2420343122.sd03.xlsx-DS7_Full_TDT-Unnamed_1; pnas.2420343122.sd04.xlsx-DS4_Panel_Mutations-Unnamed_13; and 2 more
Genes (248): ACE2, ACTB, ADNP, AHNAK, ANKRD11, APBB1, ARID1A, ARID1B, ARID2, ARID4A, ARID4B, ASH1L, ASXL1, ATRX, ATXN7L3, BAG6, BAP1, BAZ1B, BAZ2A, BCOR, BPTF, BRAF, BRD1, BRD3, BRD4, BRD9, BRMS1L, BRPF3, CABIN1, CACNA1A, CAD, CARM1, CDK13, CHD1, CHD2, CHD3, CHD4, CHD6, CHD7, CHD8, CIROZ, CLUH, CREBBP, CSTF3, CTBP1, CTCF, CTNNB1, CTR9, CUL3, CUL4B, CXXC1, DAPK3, DDB1, DDX3X, DNMT1, DNMT3A, DOT1L, DYRK1A, EGFL7, EHMT1, EHMT2, ELP3, EP300, EP400, EPC1, EXTL3, EYA3, EZH2, FBN1, FLT4, FOXC2, GANAB, GATA4, GATA6, GDF1, GJA1, HCFC1, HDAC1, HDAC2, HDAC3, HDAC5, HDAC7, HDAC9, HIRA, HLTF, HRNR, HUWE1, ITSN2, JAG1, JARID2, JMJD1C, JMJD6, KANSL1, KAT2A, KAT2B, KAT5, KAT6A, KAT6B, KAT7, KDM1A, KDM2A, KDM3A, KDM3B, KDM4A, KDM4B, KDM5A, KDM5B, KDM5C, KDM6A, KDM6B, KDR, KLF2, KLF4, KMT2A, KMT2C, KMT2D, KMT2E, KMT5B, KRT13, LHX2, LOXL2, LRP1, LZTR1, MAP3K12, MBD3, MCRS1, MECP2, MED24, MINK1, MTA1, MTA2, MTF2, MYC, MYH6, MYH7, MYO7B, MYRF, NAA15, NCOA1, NCOA2, NCOA3, NCOR1, NGFR, NKX2-5, NODAL, NOTCH1, NOTCH2, NR6A1, NSD1, NSD2, NSD3, OGT, PACS1, PBRM1, PCBP3, PER1, PHF2, PHF20, PHF21A, POGZ, PPL, PPP1R12A, PPP5C, PRDM2, PRDM6, PRKAA2, PRMT1, PRMT5, PSME4, PTEN, PTPN11, RABGAP1L, RAF1, RBBP4, RBFOX2, RBM14, RERE, RIT1, RNF20, RNF40, RPL5, RTF1, RUVBL2, SALL1, SAP130, SCMH1, SCN10A, SETD2, SETD3, SETD5, SETDB1, SFPQ, SHOC2, SIN3A, SIN3B, SKP1, SMAD2, SMAD4, SMAD6, SMARCA1, SMARCA2, SMARCA4, SMARCA5, SMARCB1, SMARCC1, SMARCC2, SMARCD1, SMARCD3, SMC3, SNX1, SOS1, SOS2, SRCAP, SSRP1, SUPT5H, SUPT6H, SV2A, SVEP1, TAB2, TBX1, TBX18, TBX5, TET3, TLK2, TP53, TP63, TRIM37, TRRAP, TSC1, U2SURP, UBE2B, UBN1, UBR2, UBTF, UHRF2, UMODL1, UNCX, USP15, USP16, USP7, UTY, WAC, WDR26, WDR5, YEATS2, ZEB2, ZIC3, ZMYND11
